Source: Rummagene, which extracts columns of genes from supplementary tables. Genes are given as human symbols even where the study used another organism, and not in the table's order.

Genes (6): AIF1 BDNF CREB1 GAPDH GFAP MBP
Column: fimmu-14-1114596.nxml--Reagents
Caption: incubated with the primary antibodies at 4°C overnight. The primary antibodies are listed in **Table 1**  Primary antibodies used in this studyNeuNMBPGFAPIBA1iNOSARG-1BDNFp-CREBCREBGAPDHβ-ACTIN

Paper: PMC10033834
